Paper: PMC12403560
Gene lists read by software from the paper's tables and supplementary files (Rummagene). Names were converted to human gene symbols, whatever the organism studied; row order is not kept.

Column: 12864_2025_11815_MOESM1_ESM.xlsx-S2_miRTarbase_targets-Unnamed_3
Genes (73): ABCB1, APOE, BAX, BMF, BMPR1A, BTG3, CASP3, CD151, CD226, CD274, CD82, CDH1, CDH2, CDK2, CDK4, CDK6, COTL1, CTNNB1, DNAJA4, DNMT3B, DR1, ERBB2, ETS1, FLOT1, FOXJ2, FOXO3, FOXQ1, FXN, GLI3, GNG13, GPNMB, GSE1, GSK3B, HMGB3, HTR3E, IGF1R, IGFBP5, IQGAP1, MAP3K7, MAPK1, MCL1, MCM2, MCM5, MMP7, MTDH, MTHFD1, NFKB1, NKIRAS2, NSUN5, PAX3, PIKFYVE, PIM3, PMAIP1, POLR1H, PRDX1, PROX1, PTPN11, RAN, ROCK1, SKI, SNAI1, SNAI2, SPDEF, SPHK1, SPIN1, TAB3, TCF3, TGIF2, TRAF2, TUSC2, VIM, WNK1, YAP1

Column: 12864_2025_11815_MOESM1_ESM.xlsx-S5_down_and_predicted_no_thresh-Unnamed_3
Genes (139): ABHD17C, AGO4, AJAP1, AKAP5, ANKRD13B, ARHGAP10, ARHGAP29, ARMC1, ASB13, ATCAY, ATF7, ATP1A2, ATP6V0E2, ATP6V1A, ATP6V1C1, B4GALT6, BIVM, BLOC1S6, BMP2K, BMPR2, BRI3BP, BRINP1, C5orf24, C6orf47, CACNG8, CBFB, CCDC85C, CCNDBP1, CDK5R1, CEP44, CHMP3, CLMN, COL5A1, CPLX2, CPNE2, CPS1, CRTC3, CXorf38, CYLD, DCLK1, DLGAP3, DPH1, DPYSL5, DSC3, DTNA, DYRK3, EFR3A, ETS1, EVC2, FAM220A, FLRT2, GBX2, GNG2, GPSM2, GRIK3, HAS2, HDAC9, HECA, HELZ2, HEMK2, HTR7, IL6R, IMPDH1, INPP5A, ITGA1, KCND2, KCNQ3, KCTD20, KICS2, KITLG, KLHL3, LIN7A, MACC1, MAPK4, MAPK8, MBP, MEN1, MPZL1, MRI1, NAPG, NBL1, NDRG4, NFASC, NLGN3, NOA1, NOVA2, PARP2, PDCD4, PGBD5, PGPEP1, PIK3AP1, PIK3C2B, PLD1, PPFIBP1, PPM1L, PTGR3, RAB39A, RAB3C, RAB3D, RANBP10, RANBP6, RBMS2, RPS6KA3, RRAGD, SAMD12, SETD7, SKI, SLC16A10, SLC16A12, SLC17A5, SLC7A11, SLITRK4, SMIM14, SMYD5, SPIRE2, SSTR2, ST3GAL6, STEAP2, STK38L, STXBP5L, SUFU, SYK, SYT2, TAB1, TBC1D13, TBL1X, TCEANC2, TFAM, TGFBR3, TMEM129, TMEM87B, TTPAL, UBASH3B, USP3, XTBD1, XYLT1, ZBTB8B, ZNF385D, ZNF707

Column: 12864_2025_11815_MOESM1_ESM.xlsx-S7_lost_proteins-Table_S7_Protein-coding_genes_with_similar_phylogenetic_profiles_to_the_15_miRNAs_lost_in_the_Eumuroidea
Genes (126): ACTL8, ADA2, ADGRE3, ADIRF, ADM5, BCAS4, BECN2, BEX5, C19orf73, CALML6, CAPN14, CCDC102B, CCL14, CCNP, CD1B, CLECL1, COA1, CSKMT, CXCL8, DBF4B, DDX53, DEFB127, DIRAS3, DUXA, ERAP2, GIMAP2, GJA9, GJB7, GRK7, GSTA4, GYG2, HBM, HERC5, HES4, HSD11B1L, HTR1E, HTR3C, IFI6, IFIT5, IL26, KRABD2, LUZP4, MAGED4B, MAGEF1, MAP1LC3C, MCCD1, MCF2L2, MCHR2, MXRA5, NAT16, NBPF4, NBPF6, OR2S2, OVCH1, OXER1, P2RY11, PAAF1, PEAK3, PI3, PNLIPRP3, POM121L2, PRR13, PXT1, RAX2, RBM23, RBP5, RHEX, RNASE7, RNF175, RPA4, RTP5, S100A12, SCD5, SCML1, SIRPB2, SLC25A2, SLC2A11, SLC2A4RG, SPDYC, SPOCD1, STK17A, STX10, TCEAL2, TCEAL4, TCN1, TM4SF18, TRIM4, TRIM52, TSPAN19, TTC31, USP26, ZACN, ZBED1, ZBED8, ZFP42, ZFP57, ZIM2, ZNF132, ZNF165, ZNF175, ZNF181, ZNF197, ZNF200, ZNF214, ZNF215, ZNF256, ZNF304, ZNF333, ZNF350, ZNF514, ZNF548, ZNF576, ZNF599, ZNF613, ZNF620, ZNF621, ZNF684, ZNF713, ZNF74, ZNF75A, ZNF75D, ZNF782, ZNF789, ZNF79, ZNF792, ZNF891

Column: 12864_2025_11815_MOESM1_ESM.xlsx-S8_TF_interactions-Unnamed_1
Genes (8): RAX2, SLC2A4RG, TF, ZNF165, ZNF175, ZNF197, ZNF350, ZNF74

Column: 12864_2025_11815_MOESM1_ESM.xlsx-S8_TF_interactions-Unnamed_2
Genes (26): ATF7IP, ATXN2, BRCA1, CCDC85B, CRX, DVL2, ELOA2, EWSR1, FAM124A, HMGA2, KAT7, KRTAP4-12, NEK1, NTF3, PDLIM7, POLR2A, RBBP8, RNF11, SCAND1, SLC2A4, TRIM28, VHL, YJU2B, ZNF197, ZNF250, ZNF446
